Paper: PMC2600457
Source: Rummagene, which extracts columns of genes from supplementary tables. Genes are given as human symbols even where the study used another organism, and not in the table's order.

Column: v1.xml-Table_2-Gene_Symbol
Genes (22): A1BG, AHSG, ALB, APCS, APOA1, APOA4, AZGP1, C3, C4A, CFB, CLU, CTSD, FGB, FGG, GC, GPX3, GSN, PTGDS, RBP4, SERPINC1, TF, TTR

Column: v1.xml-Table_3-Unnamed_0
Genes (16): A1BG, ALB, APOA1, APOA4, AZGP1, C3, CLU, CTSD, FGG, GC, RBP4, SERPINA1, SERPINC1, SERPINF1, TF, TTR
